Paper: PMC5485658
Source: Rummagene, which extracts columns of genes from supplementary tables. Genes are given as human symbols even where the study used another organism, and not in the table's order.

Column: 12918_2017_436_MOESM2_ESM.xls-Sheet1-Source
Caption: reported interactions among a network of more than 90 nodes [Additional file 1: Table S**2**]  References of the CD4+ T cell regulatory network. File S2. Simplification of the CD4+ T cell regulatory network. (XLS 40 kb)
Genes (59): AKT1, ARHGEF7, BATF, BHLHE41, CBFB, CREB1, EOMES, ETS1, EZH2, FAS, FLT3LG, FOXO1, FOXP3, GATA3, GFI1, HLX, HOXA9, IFNG, IKBKB, IKZF1, IL10, IL2, IL21, IL22, IL23R, IL27, IL2RA, IL4, IL6, IL9, IRAK1, IRF1, IRF4, JUN, JUNB, KLF10, MTOR, PAX5, PHLPP1, POU2AF1, PPARG, RELB, RIOX2, RUNX1, RUNX3, SOCS1, SOCS2, SOCS3, SOCS5, SP1, SPI1, STAT1, STAT3, STAT4, STAT6, TBX21, TCF12, TGFB1, TSC22D3

Column: 12918_2017_436_MOESM2_ESM.xls-Sheet1-Target
Genes (52): AKT1, BACH2, BATF, BHLHE41, CD28, CTLA4, EBF1, EOMES, FLI1, FLT3, FOXO1, FOXP3, GATA3, GFI1, GZMB, ICOS, IFNG, IFNGR1, IL10, IL12RB2, IL13, IL17A, IL17F, IL2, IL21, IL23R, IL2RA, IL4, IL4R, IL6, IL6R, IRF4, JUN, KLF10, MTOR, PAX5, PHLPP1, PPARG, RUNX1, RUNX3, SMAD3, SOCS1, SOCS2, SOCS3, SOCS5, STAT1, STAT3, STAT4, TBX21, TCF7, TGFB1, TNF
